Paper: PMC12132226 (part 8 of 10)
Gene lists read by software from the paper's tables and supplementary files (Rummagene). Names were converted to human gene symbols, whatever the organism studied; row order is not kept.

Column: media-1.xlsx-Cl_5_2-symbol
Genes (1886): A2ML1, AARS1, ABCA1, ABCB4, ABCC1, ABCC2, ABCE1, ABCG2, ABHD18, ABL1, ACAA2, ACAD9, ACADL, ACADS, ACADVL, ACAT1, ACE, ACSL3, ACSL4, ACSS2, ACSS3, ACTB, ACTG1, ACTN1, ACTR10, ACTR1A, ACTR2, ACTR3, ACVRL1, ADA, ADAM10, ADAM23, ADARB2, ADD1, ADGRL3, ADH5, ADRB2, ADSL, AFDN, AFG1L, AFG3L2, AGAP1, AGAP3, AGBL2, AGO1, AGO2, AGO3, AGPAT5, AGTPBP1, AHCY, AHCYL2, AHI1, AHR, AK1, AK2, AK5, AK7, AK9, AKAP17A, ALDH2, ALDH3B1, ALDH6A1, ALG1, ALKBH3, AMD1, AMN1, AMPD2, AMT, ANAPC2, ANAPC4, ANK2, ANK3, ANKAR, ANKRD17, ANKRD44, ANKRD60, ANKUB1, AP1G1, AP1M1, AP1S2, AP2A2, AP2M1, AP3B2, AP3D1, APAF1, APBA1, APEH, API5, APMAP, APP, AQP4, AQR, ARCN1, ARF1, ARF5, ARFGAP2, ARFGEF2, ARHGAP15, ARHGAP21, ARHGAP44, ARHGAP8, ARHGDIA, ARID2, ARIH2, ARL16, ARL8B, ARMC2, ARMC3, ARMC6, ARMC9, ARPC4, ARPC5L, ARPP19, ARVCF, ASF1B, ASH1L, ASIC5, ASL, ASNSD1, ASPSCR1, ATAD1, ATAD3B, ATAT1, ATG3, ATIC, ATP10A, ATP10B, ATP13A1, ATP1A1, ATP2B3, ATP5F1A, ATP5F1B, ATP5MC2, ATP5MG, ATP5PO, ATP6V0B, ATP6V0C, ATP6V1A, ATP6V1B2, ATP6V1E1, ATP6V1G2, ATP8A1, ATP9B, AXDND1, BAK1, BANF1, BAP1, BAZ1B, BBOF1, BBS1, BBS2, BBS5, BBS7, BCAT1, BCHE, BCL2L1, BCL7A, BEST2, BIRC6, BKGD, BMS1, BPTF, BRAP, BRCA2, BRD3, BRD7, BRF1, BRSK2, BSG, BTBD10, BTF3, BTRC, BUD31, C1QTNF3, C1orf50, C22orf23, CA13, CABCOCO1, CACNA1H, CACNA2D2, CACNA2D3, CACNB1, CACTIN, CACYBP, CADPS, CALM2, CALR, CALU, CAMK2D, CAMSAP2, CANX, CAP1, CAPN3, CAPN7, CAPN9, CAPRIN1, CAPSL, CAPZA2, CASK, CASP3, CASP7, CASZ1, CATIP, CAV1, CAV3, CBFB, CBL, CBR1, CBX1, CBX3, CC2D1A, CC2D2A, CCAR1, CCDC124, CCDC146, CCDC148, CCDC157, CCDC170, CCDC180, CCDC191, CCDC33, CCDC39, CCDC40, CCDC42, CCDC57, CCDC63, CCDC66, CCDC77, CCDC81, CCDC83, CCDC88A, CCDC93, CCNG2, CCNK, CCNL1, CCNQ, CCNT2, CCNY, CCT2, CCT4, CCT5, CCT6A, CCT7, CD151, CD63, CD9, CDC37, CDC42, CDC42BPA, CDC50A, CDC5L, CDIP1, CDK11B, CDK12, CDK18, CDK5R1, CDKL1, CDV3, CEBPZ, CELF2, CELF5, CELSR1, CEP104, CEP112, CEP128, CEP131, CEP135, CEP162, CEP290, CEP43, CEP78, CEP83, CEP89, CEP95, CERS2, CERT1, CETN1, CFAP100, CFAP107, CFAP126, CFAP157, CFAP161, CFAP184, CFAP20, CFAP206, CFAP210, CFAP251, CFAP276, CFAP298, CFAP43, CFAP44, CFAP45, CFAP46, CFAP52, CFAP53, CFAP54, CFAP57, CFAP58, CFAP65, CFAP69, CFAP70, CFAP77, CFAP91, CFAP95, CFAP96, CFL1, CHAC1, CHAT, CHD2, CHD4, CHD6, CHD9, CHDH, CHERP, CHL1, CHMP2A, CHMP3, CHMP4A, CHMP5, CHORDC1, CHRNA4, CIMAP1A, CIMIP1, CISD2, CKAP5, CLASRP, CLCA4, CLIC4, CLINT1, CLIP1, CLK2, CLK4, CLPTM1, CLPX, CLSTN1, CLSTN2, CLTA, CLTC, CLUH, CNBP, CNNM2, CNOT1, CNOT4, CNOT6, CNOT7, CNTN2, CNTNAP2, CNTRL, COA6, COASY, COG5, COG7, COL11A1, COL11A2, COL24A1, COL4A1, COL5A2, COPA, COPB1, COPB2, COPG2, COPS2, COPS3, COPS6, COPS7B, COPZ1, COQ2, COQ5, COQ6, CORO1C, COTL1, COX11, COX4I2, COX5A, CPE, CPNE2, CPNE5, CPNE8, CPNE9, CPOX, CPPED1, CPSF3, CREB3L1, CREBBP, CRKL, CROCC, CRYL1, CS, CSDE1, CSK, CSNK1A1, CSNK2A1, CSNK2B, CTNNB1, CTNNBL1, CTPS1, CTR9, CTSD, CTTN, CUL2, CUX1, CWC15, CXorf58, CYB561, CYB5A, CYC1, CYCS, CYFIP2, CYLD, CYP3A4, DAB2IP, DAD1, DAGLB, DAPK1, DAW1, DAXX, DAZAP1, DBI, DBNL, DCC, DCDC2, DCLK3, DCP1A, DCTN1, DDOST, DDX1, DDX17, DDX21, DDX23, DDX39B, DDX3X, DDX4, DDX46, DDX5, DDX6, DENND5B, DERL1, DESI2, DGCR6L, DGKB, DGKQ, DHX38, DHX58, DHX8, DHX9, DIAPH2, DIP2A, DIP2C, DISP1, DLAT, DLD, DLG2, DMD, DMXL1, DNA2, DNAAF3, DNAAF4, DNAH1, DNAH10, DNAH2, DNAH3, DNAH5, DNAH6, DNAH7, DNAH9, DNAI1, DNAI2, DNAI3, DNAJA1, DNAJA3, DNAJA4, DNAJB13, DNAJB8, DNAJC1, DNAJC11, DNAJC2, DNAJC25, DNAJC3, DNAJC7, DNAJC8, DNAL1, DNAL4, DNALI1, DNLZ, DNM1, DNM3, DOC2B, DOCK1, DOCK9, DOHH, DOT1L, DPP3, DPP6, DPY30, DPYSL2, DPYSL3, DPYSL5, DRC1, DRC10, DRC11, DRC2, DRC4, DRC7, DRC9, DSCAM, DST, DTNA, DTWD1, DTYMK, DUS2, DUSP10, DUSP14, DVL2, DYM, DYNC1H1, DYNC1I1, DYNC2H1, DYNC2I1, DYNLL1, DYNLRB2, DYNLT1, DYNLT2B, DYNLT4, DYNLT5, DYRK1A, DYRK1B, DYSF, DZANK1, E2F4, EBF3, ECE2, ECT2L, EDC4, EDF1, EEF1A1, EEF1B2, EEF1G, EEF2K, EFCAB11, EFCAB5, EFCAB6, EFHC1, EFHC2, EGFLAM, EGR1, EHD4, EIF1AX, EIF1B, EIF2S2, EIF2S3, EIF3A, EIF3B, EIF3C, EIF3D, EIF3E, EIF3F, EIF3G, EIF3H, EIF3I, EIF3K, EIF3M, EIF4A3, EIF4E1B, EIF4EBP3, EIF4G1, EIF4G2, EIF4G3, EIF4H, EIF5, EIF5A, EIF5AL1, EIF5B, ELAPOR2, ELAVL4, ELF5, ELMO2, ELOVL3, EMC1, EMC10, EMC3, EMC9, EML1, EML2, EML6, ENKD1, ENKUR, ENO1, ENPP4, ENPP6, ENY2, EPB41, EPB41L2, EPB41L3, EPC1, EPN2, EPRS1, EPS15L1, ERBB4, ERC1, ERGIC3, ERH, ERLIN2, ESD, ETF1, ETFB, EWSR1, EXD2, EXO1, EXOC1, EXOC3, EXOSC7, FAAH, FABP3, FABP7, FAF1, FAF2, FAM120B, FAM135A, FAM221A, FAM227B, FAM32A, FANK1, FARP2, FARS2, FAT1, FAU, FBN2, FBXL13, FBXL2, FBXO16, FBXO8, FBXW11, FERMT2, FEZ1, FGFR1OP2, FGFR4, FHAD1, FHIP1A, FHL3, FKBP15, FKBP1B, FKBP2, FKBP4, FKBP8, FLACC1, FLOT1, FLOT2, FMNL2, FNDC3A, FOXJ1, FOXJ2, FRYL, FSCN1, FSIP1, FTCD, FTH1, FTSJ3, FXR2, FYN, FZD4, FZD5, GABARAP, GABRB3, GANAB, GAPDH, GAR1, GART, GATM, GCC1, GCC2, GCLM, GCN1, GDI1, GFM1, GFPT2, GGT1, GHITM, GK, GLB1, GLG1, GLIPR1, GLIPR1L1, GLIPR2, GLRA2, GLRA3, GLT1D1, GLUD1, GLUL, GMFB, GNA13, GNAL, GNAO1, GNAQ, GNAS, GNB4, GNB5, GNG12, GNG7, GNPNAT1, GOT1, GOT2, GPATCH1, GPATCH4, GPC4, GPC6, GPCPD1, GPD1, GPI, GPR107, GPT2, GPX4, GRAMD1A, GRIA1, GRIK2, GRIK3, GRIN1, GRIN3A, GRK6, GRM5, GRPEL1, GSTM4, GTF2A2, GTF2B, GTF2IRD2B, GTF3C5, GTPBP1, GTPBP4, GYG2, H2AC1, H2AC20, H3-3A, H4C1, HADHA, HCN1, HCN2, HDAC2, HDHD5, HDLBP, HEATR4, HEATR5B, HEATR6, HECTD1, HELZ, HELZ2, HERC2, HERPUD1, HEXB, HID1, HINT2, HIP1, HK2, HM13, HMCES, HMCN1, HMG20A, HMGB1, HMGB2, HNRNPA2B1, HNRNPD, HNRNPDL, HNRNPF, HNRNPL, HNRNPUL1, HPCAL1, HPGDS, HSBP1, HSD17B10, HSF1, HSP90AA1, HSP90B1, HSPA4L, HSPA5, HSPA8, HSPA9, HSPD1, HSPE1, HSPG2, HTR1A, HTT, HUWE1, HYDIN, HYPK, IAH1, IDH2, IFT122, IFT140, IFT172, IFT20, IFT52, IFT56, IFT57, IFT74, IFT80, IFT81, IGFALS, IKBKE, ILK, ILKAP, IMPDH1, INO80, INO80C, INPP5A, INPP5B, INPP5F, INSR, INTS3, INTS6L, IPO5, IPO7, IQCH, IQUB, IRF2BPL, ISCU, ITGA5, ITGB1, ITSN1, IVNS1ABP, IWS1, JPH3, KARS1, KAT2B, KAT5, KATNIP, KCNAB2, KCNH3, KCNH7, KCNMA1, KCNQ1, KDELR2, KDM1A, KDM1B, KDM2B, KDM3A, KDM5D, KDM6A, KHDRBS2, KHNYN, KHSRP, KIAA0513, KIAA0825, KIF15, KIF16B, KIF17, KIF19, KIF1A, KIF1B, KIF26A, KIF27, KIF3A, KIF3B, KIF5B, KIFAP3, KLC2, KLHL12, KLKB1, KMT2C, KMT5A, KPNA4, KRR1, KRTCAP2, L2HGDH, LAMA1, LARP1, LARP1B, LARP6, LARS1, LASP1, LATS1, LBR, LCA5, LCLAT1, LCMT2, LDB1, LEF1, LEMD3, LENG8, LETM1, LIFR, LIMS1, LIN54, LIN7B, LIN9, LKAAEAR1, LLGL2, LMF2, LMNA, LNX2, LONP1, LOXHD1, LRBA, LRGUK, LRP2BP, LRP4, LRRC27, LRRC45, LRRC47, LRRC4B, LRRC59, LRRC71, LRRCC1, LRRFIP2, LRTOMT, LRWD1, LSM1, LSM14A, LTA4H, LTN1, LUC7L, LUC7L3, LYPLA1, LZIC, LZTFL1, MACF1, MACO1, MADD, MAEA, MAGOHB, MAN2A1, MAN2C1, MANF, MAP3K11, MAP3K2, MAP3K3, MAP3K4, MAP3K5, MAP3K7, MAP4K3, MAP4K5, MAPK10, MAPK11, MAPK15, MAPKBP1, MAPRE1, MARCHF5, MARK2, MARK3, MAST1, MAT2A, MBLAC1, MCM5, MCM6, MDH1, MDH2, MDN1, ME1, MEIG1, MEIS2, MEMO1, METAP2, METTL14, METTL25, MFAP1, MFN1, MFN2, MFSD6, MGST3, MIB1, MICOS10, MIEN1, MIF, MIIP, MIMS1, MKS1, MLH1, MLX, MNAT1, MNS1, MORC2, MORF4L1, MORN1, MORN3, MORN5, MOV10L1, MPDZ, MPP2, MPPE1, MPPED1, MRAS, MRC1, MRC2, MROH1, MRPL12, MRPS16, MRPS25, MRPS35, MRPS5, MRPS9, MSH4, MSI1, MSI2, MSN, MT-CO1, MT-CO2, MT-ND2, MT-ND4, MT-ND5, MTA3, MTHFD1, MTMR2, MTOR, MTRFR, MTSS2, MVP, MYCBP, MYCBP2, MYCBPAP, MYEF2, MYG1, MYH11, MYL1, MYL12B, MYL6B, MYL9, MYO15A, MYO1E, MYO6, MYO7A, MYOF, NAA15, NAA20, NAA40, NACA, NALCN, NAP1L1, NAPEPLD, NARS1, NAV2, NCAM1, NCAPD2, NCAPH, NCLN, NCOA5, NCOR1, NCSTN, NDRG1, NDUFA12, NDUFA13, NDUFA8, NDUFA9, NDUFAF3, NDUFB5, NDUFB8, NDUFB9, NDUFS1, NDUFS4, NDUFS5, NDUFV1, NEDD8, NEK1, NEK7, NEK8, NEMF, NEO1, NF1, NFAT5, NFIX, NFX1, NICN1, NIPBL, NIPSNAP1, NISCH, NKX2-4, NME1, NME2, NME5, NME8, NNT, NOG, NOMO2, NOP10, NOP56, NOSTRIN, NOTCH2, NPEPPS, NPHP1, NPR1, NPR2, NRXN1, NSA2, NSD1, NSF, NTMT1, NUB1, NUBP2, NUCB1, NUCLEOLIN, NUDC, NUDCD1, NUDCD3, NUDT18, NUDT9, NUP205, NUP210, NUP50, NVL, ODAD3, ODAD4, ODC1, OGDHL, OGT, OLA1, OMA1, ONECUT1, OPLAH, OSBP2, OSBPL2, OSBPL9, OTOF, OTUD5, OXA1L, OXCT1, P2RX4, P4HB, PA2G4, PABPC4, PACRG, PAFAH1B1, PAK1, PAK3, PAM, PAN3, PAPSS2, PARP2, PARP3, PARVB, PBRM1, PBX3, PCCA, PCCB, PCDH1, PCDH11X, PCDH11Y, PCDH9, PCDHB10, PCK1, PCK2, PCSK1, PCSK2, PDCD11, PDCD4, PDE2A, PDE4D, PDHB, PDHX, PDIA3, PDIA5, PDS5B, PDXK, PELI2, PELO, PFDN2, PFDN4, PFDN6, PGBD3, PGD, PGK1, PGLYRP2, PGM1, PGRMC2, PHACTR4, PHB1, PHF7, PHKB, PHTF2, PI16, PI4KA, PIBF1, PICK1, PIEZO2, PIGP, PIGT, PIH1D2, PIK3C3, PIM1, PITPNA, PIWIL1, PKD1L2, PKD2, PKD2L1, PKM, PKN2, PLAC8L1, PLCB4, PLCE1, PLCXD3, PLEKHB2, PLEKHM3, PLK1, PLPP4, PLSCR1, PNKP, PNPLA7, POFUT2, POGK, POLA1, POLG, POLH, POLR2A, POLR2B, POLR2K, POLRMT, POR, PPAT, PPEF1, PPFIA1, PPFIA2, PPFIBP1, PPIB, PPIG, PPIL6, PPM1A, PPP1CA, PPP1R12B, PPP2CA, PPP2R1A, PPP2R2A, PPP3R1, PPP4R3A, PRDX2, PRDX3, PRDX5, PRDX6, PRELID3B, PRKAB2, PRKACA, PRKAR1B, PRKAR2A, PRKCA, PRKCI, PRKCSH, PRKDC, PRKG1, PRMT1, PRMT8, PRP4K, PRPF19, PRPF38A, PRPF38B, PRPF6, PRPF8, PRSS12, PRXL2B, PSD3, PSENEN, PSMA4, PSMB1, PSMB4, PSMB7, PSMC4, PSMC5, PSMD1, PSMD12, PSMD13, PSMD14, PSMD3, PSMD4, PTBP1, PTK7, PTPN23, PTPN4, PTPN9, PTPRJ, PTPRN2, PTRH2, PTS, PUM2, PURA, PYGM, QDPR, QPRT, RAB11A, RAB11FIP3, RAB1A, RAB27B, RAB28, RAB2A, RAB34, RAB39B, RAB3C, RAB4A, RAB5A, RAB7A, RAB8A, RABGAP1L, RAC1, RAC2, RACK1, RAD21, RAD23A, RAD50, RAD54L2, RAF1, RALA, RALGAPA1, RAN, RANBP10, RAP1B, RAPGEF4, RARS1, RASGRF1, RASGRP3, RASSF1, RASSF8, RBBP5, RBBP6, RBBP7, RBCK1, RBL2, RBM10, RBM18, RBM22, RBM24, RBM25, RBM39, RBM4, RBM8A, RBPMS, RBSN, RBX1, RCC1, RCN1, RCN2, RECQL, RECQL5, REEP6, RERE, REV1, RFC5, RGS20, RGS5, RGS7, RHOA, RIBC2, RIC1, RIGI, RIIAD1, RILPL1, RIMS2, RIPOR2, RMDN1, RMND1, RNASEH1, RNF123, RNF217, RNF31, RNF40, RPAP3, RPGRIP1L, RPL11, RPL12, RPL13, RPL13A, RPL17, RPL18, RPL18A, RPL19, RPL21, RPL22, RPL23, RPL23A, RPL24, RPL26, RPL27, RPL27A, RPL28, RPL29, RPL3, RPL30, RPL31, RPL32, RPL35A, RPL36, RPL36A, RPL37A, RPL38, RPL39, RPL5, RPL6, RPL7, RPL7A, RPL8, RPL9, RPLP0, RPLP1, RPLP2, RPN1, RPN2, RPS10, RPS11, RPS12, RPS13, RPS14, RPS15, RPS15A, RPS16, RPS17, RPS19, RPS2, RPS20, RPS21, RPS23, RPS25, RPS28, RPS3, RPS3A, RPS4Y1, RPS5, RPS6KB2, RPS7, RPS8, RPS9, RPSA, RRM1, RRS1, RSBN1L, RSPH1, RSPH14, RSPH3, RSPH4A, RSPH6A, RSPH9, RSRC2, RTF1, RTN1, RUNDC1, RUSF1, RUVBL1, RUVBL2, RXRA, RYK, RYR2, SAAL1, SAMD8, SAP18, SAR1A, SARAF, SARNP, SART1, SART3, SAXO1, SAXO2, SAXO4, SBF2, SCAP, SCAPER, SCGN, SCLT1, SCN2A, SCO1, SCYL2, SDAD1, SDCBP, SDHA, SDHB, SDHC, SDHD, SDSL, SEC11C, SEC13, SEC24C, SEC31A, SEC61B, SEC61G, SECISBP2L, SEL1L, SEL1L3, SELENOF, SELENOO, SELENOT, SELENOW, SEPHS1, SEPTIN11, SEPTIN4, SEPTIN7, SERP2, SET, SETD2, SETMAR, SF1, SF3A1, SF3A2, SF3A3, SF3B1, SF3B2, SF3B3, SF3B5, SF3B6, SFI1, SFSWAP, SGSM1, SGTB, SHANK3, SHOC2, SIDT1, SIK2, SIN3A, SKI, SKP1, SLC12A5, SLC12A9, SLC15A2, SLC16A12, SLC24A2, SLC25A12, SLC25A30, SLC29A4, SLC2A3, SLC30A2, SLC30A9, SLC35E1, SLC38A11, SLC39A7, SLC40A1, SLC46A3, SLC4A10, SLC5A7, SLC60A1, SLC6A5, SLC9A6, SLC9B2, SLMAP, SLU7, SMAD1, SMAD3, SMAD4, SMAD9, SMARCA1, SMARCA4, SMARCA5, SMARCB1, SMARCC2, SMARCD1, SMC1A, SMC3, SMC4, SMG6, SMO, SMYD1, SNAP25, SND1, SNRNP200, SNRNP70, SNRPB, SNRPC, SNRPD2, SNRPD3, SNRPF, SNTB1, SNW1, SNX12, SNX2, SNX25, SNX27, SNX32, SOAT1, SOCS6, SOD2, SORT1, SOX2, SPAG1, SPAG16, SPAG17, SPAG6, SPAST, SPATA4, SPCS1, SPCS2, SPCS3, SPEF1, SPEF2, SPEN, SPG7, SPMIP5, SPON1, SPTAN1, SPTBN1, SPTLC1, SPTLC2, SQSTM1, SRCAP, SRGAP1, SRGAP3, SRP68, SRP72, SRPK3, SRPRA, SRPRB, SRRT, SRSF1, SRSF10, SRSF4, SRSF6, SSNA1, SSR1, SSR2, SSR3, SSRP1, SSTR4, ST13, STIM1, STIP1, STK10, STK24, STK3, STK32B, STK36, STK38L, STK4, STOM, STOML3, STPG4, STRIP1, STRN, STT3A, STUM, STXBP1, STXBP2, STXBP5, SUCLA2, SUGP1, SUGT1, SUPT16H, SUPT5H, SUPT6H, SUZ12, SYAP1, SYK, SYMPK, SYN2, SYNE1, SYNGR2, SYNJ1, SYP, SYT1, SYT11, SYT14, TAF1, TAF12, TAGLN3, TAOK1, TAOK2, TARDBP, TBC1D13, TBC1D19, TBC1D30, TBC1D31, TBCA, TBCD, TBX2, TCHP, TCP1, TCTN1, TDRKH, TECR, TEKT1, TEKT2, TEKT3, TEKT4, TENM2, TENT4A, TENT5D, TEP1, TEX2, TEX9, TH, THOC1, THOC2, TIA1, TIGD1, TIGD6, TIMCC, TKT, TLE3, TLN1, TM2D1, TM9SF4, TMBIM1, TMED10, TMED4, TMED7, TMEM107, TMEM129, TMEM131, TMEM14C, TMEM184C, TMEM222, TMEM231, TMEM258, TMEM39A, TMEM50B, TMPRSS2, TMPRSS9, TNFAIP8, TNIK, TNKS, TOB2, TOGARAM1, TOMM20, TOMM40, TOMM70, TOP1, TOP2A, TP63, TPD52L2, TPGS1, TPGS2, TPI1, TPM1, TPM3, TPR, TPRA1, TPRG1, TPT1, TRA2A, TRA2B, TRAF2, TRAF3, TRAF4, TRAF5, TRAF6, TRAM1, TRAP1, TRAPPC11, TRHDE, TRIM33, TRIM9, TRIO, TRIP11, TRIP12, TRMT1L, TRPA1, TRPC6, TRPM2, TRPM3, TRPM7, TRPT1, TSFM, TSGA10, TSNAXIP1, TSPAN11, TSPAN17, TSPAN9, TSPOAP1, TSTD1, TTBK1, TTC21B, TTC29, TTC38, TTC6, TTLL11, TTLL7, TTLL8, TTN, TUBA1A, TUBA1C, TUBB4B, TUBE1, TUFM, TUSC3, TUT7, TXLNA, TXN, TXNDC9, TXNRD1, TXNRD2, U2AF2, U2SURP, UBA1, UBA52, UBAC1, UBB, UBE2B, UBE2D2, UBE2G1, UBE2G2, UBE2I, UBE2J2, UBE2L3, UBE2M, UBE2N, UBE2V1, UBE2Z, UBE4A, UBL3, UBL5, UBR2, UBR3, UBR4, UBR5, UBTD2, UBXN4, UCHL3, UCHL5, UFC1, UNC13B, UNC50, UNC5B, UNC80, UNG, UPF3B, UQCC1, UQCRC1, UQCRFS1, UQCRQ, USP14, USP2, USP3, USP5, USP6NL, USP7, UTP14A, VAMP1, VANGL1, VAPA, VBP1, VCP, VDAC1, VDAC2, VMP1, VPS13C, VPS28, VPS29, VPS35, VPS36, VPS45, VPS4A, VTA1, VWA3A, VWA3B, VWA5A, WAPL, WASL, WDFY3, WDR35, WDR46, WDR47, WDR49, WDR70, WDR81, WDR83OS, WDR86, WNK1, WWOX, XBP1, XIAP, XIRP2, XPA, XPR1, XRCC5, XRN1, XRN2, XRRA1, YBX2, YBX3, YIF1B, YIPF3, YME1L1, YPEL1, YPEL5, YTHDC1, YTHDF2, YWHAE, YWHAZ, ZBED8, ZC2HC1A, ZC3H12C, ZDHHC2, ZDHHC3, ZFAND5, ZFR, ZGPAT, ZMPSTE24, ZMYM2, ZMYND11, ZMYND12, ZNF207, ZNF226, ZNF333, ZNF346, ZNF878, ZNFX1, ZNRD2, ZRANB1, ZRANB2, ZRSR2, ZYG11B

Column: media-1.xlsx-Cl_7-symbol
Genes (1632): A2ML1, AARS1, ABCA1, ABCB4, ABCC1, ABCC2, ABCE1, ABCG2, ABHD18, ACAA2, ACAD9, ACADL, ACADVL, ACAT1, ACE, ACER3, ACSL3, ACSL4, ACSS2, ACSS3, ACTB, ACTG1, ACTN1, ACTR10, ACTR2, ACTR3, ADA, ADAM10, ADAM23, ADARB2, ADD1, ADH5, ADSL, AFDN, AFG1L, AFG3L2, AGAP1, AGAP3, AGBL2, AGO1, AGO2, AGO3, AGPAT4, AGRN, AHCY, AHCYL2, AK1, AK2, AK5, AK7, AK9, AKAP17A, ALDH2, ALDH3B1, ALDH6A1, ALG1, ALKBH3, AMPD2, ANAPC4, ANK2, ANK3, ANKAR, ANKRD1, ANKRD17, ANKRD44, AP1M1, AP1S2, AP2A2, AP2M1, AP3B2, AP3D1, APAF1, APBA1, APEH, API5, APMAP, APP, AQP4, AQR, ARCN1, ARF1, ARF5, ARFGAP2, ARFGEF2, ARHGAP15, ARHGAP21, ARHGAP8, ARHGDIA, ARIH2, ARL16, ARL8B, ARMC2, ARPC5L, ARPP19, ASF1B, ASH1L, ASL, ASNSD1, ASPSCR1, ATAD3B, ATG3, ATIC, ATP10A, ATP10B, ATP1A1, ATP2B3, ATP5F1A, ATP5F1B, ATP5MC2, ATP5MG, ATP5PO, ATP6V0B, ATP6V0C, ATP6V1B2, ATP6V1E1, ATP6V1G2, ATP8A1, ATP9B, BAK1, BANF1, BAP1, BAZ1B, BBOF1, BBS2, BBS5, BBS7, BCHE, BCL2L1, BCL7A, BEST2, BIRC6, BKGD, BMS1, BPTF, BRAP, BRD3, BRD7, BRF1, BTBD10, BTF3, BTRC, BUD31, C11orf65, C1QTNF3, C1orf50, CA13, CACNA1H, CACNA2D2, CACNA2D3, CACNB1, CACTIN, CACYBP, CADPS, CALM2, CALR, CALU, CAMK2D, CAMSAP2, CANX, CAP1, CAPN3, CAPN9, CAPRIN1, CAPSL, CAPZA2, CASK, CASP7, CASZ1, CATIP, CAV1, CAV3, CBFB, CBL, CBR1, CBX1, CBX3, CC2D1A, CC2D2A, CCAR1, CCDC146, CCDC170, CCDC180, CCDC191, CCDC33, CCDC39, CCDC40, CCDC57, CCDC63, CCDC81, CCDC83, CCDC88A, CCDC93, CCNG2, CCNK, CCNL1, CCNQ, CCNT2, CCNY, CCT2, CCT4, CCT5, CCT6A, CCT7, CD109, CD151, CD63, CD9, CDC37, CDC42, CDC42BPA, CDC50A, CDC5L, CDIP1, CDK11B, CDK12, CDK18, CDK5R1, CDKL1, CDV3, CELF2, CELF5, CELSR1, CEP128, CEP131, CEP135, CEP162, CEP290, CEP43, CEP83, CEP89, CEP95, CERS2, CETN1, CFAP100, CFAP107, CFAP184, CFAP210, CFAP251, CFAP298, CFAP43, CFAP44, CFAP45, CFAP52, CFAP53, CFAP54, CFAP57, CFAP58, CFAP65, CFAP70, CFAP91, CFL1, CHAC1, CHAT, CHD2, CHD4, CHD6, CHD9, CHERP, CHMP2A, CHMP3, CHMP4A, CHMP5, CHORDC1, CHRNA3, CHRNA4, CIMAP1A, CIMIP1, CISD2, CKAP5, CLASRP, CLCA4, CLIC4, CLINT1, CLIP1, CLK2, CLK4, CLPTM1, CLPX, CLSTN1, CLSTN2, CLTA, CLTC, CLUH, CNBP, CNNM2, CNOT1, CNOT4, CNOT6, CNOT7, CNTN2, CNTRL, COA6, COASY, COG5, COL11A1, COL11A2, COL24A1, COL4A1, COL5A2, COPA, COPB1, COPB2, COPS2, COPS3, COPS6, COPS7B, COPZ1, COQ2, COQ5, CORO1C, COTL1, COX4I2, COX5A, CPE, CPNE5, CPNE8, CPOX, CPPED1, CPSF3, CREB3L1, CREBBP, CRKL, CROCC, CRYL1, CS, CSDE1, CSK, CSNK1A1, CSNK2A1, CSNK2B, CTNNB1, CTNNBL1, CTPS1, CTR9, CTSD, CTTN, CUX1, CWC15, CXorf58, CYB561, CYB5A, CYC1, CYCS, CYFIP2, CYLD, DAB2IP, DAD1, DAGLB, DAPK1, DAXX, DAZAP1, DBI, DBNL, DCC, DCDC2, DCP1A, DCTN1, DDOST, DDX1, DDX17, DDX21, DDX23, DDX39B, DDX3X, DDX4, DDX46, DDX5, DDX6, DENND5B, DESI2, DGKQ, DHX38, DHX58, DHX8, DHX9, DICER1, DIP2A, DIP2C, DIRAS2, DLAT, DLD, DLG2, DMD, DMXL1, DNA2, DNAAF1, DNAAF3, DNAAF4, DNAH1, DNAH10, DNAH17, DNAH3, DNAH5, DNAH6, DNAH7, DNAH9, DNAI1, DNAI2, DNAJA1, DNAJA3, DNAJA4, DNAJB13, DNAJC1, DNAJC11, DNAJC2, DNAJC25, DNAJC3, DNAJC7, DNAJC8, DNALI1, DNLZ, DNM1, DOC2B, DOCK1, DOCK9, DOHH, DOT1L, DPP3, DPP6, DPYSL2, DPYSL3, DPYSL5, DRC1, DRC10, DRC11, DRC2, DRC4, DRC7, DSCAM, DST, DTNA, DTYMK, DUS2, DUSP10, DVL2, DYM, DYNC1H1, DYNC1I1, DYNC2H1, DYNLL1, DYNLRB2, DYNLT1, DYNLT2B, DYNLT4, DYRK1A, DYSF, DZANK1, E2F4, ECE2, EDC4, EDF1, EEF1A1, EEF1B2, EEF1G, EEIG2, EFCAB5, EFCAB6, EFHC1, EGFLAM, EGR1, EIF1AX, EIF1B, EIF2S3, EIF3A, EIF3B, EIF3C, EIF3D, EIF3E, EIF3F, EIF3H, EIF3I, EIF3K, EIF3M, EIF4A3, EIF4E1B, EIF4G1, EIF4G2, EIF4G3, EIF4H, EIF5, EIF5A, EIF5AL1, EIF5B, ELAPOR2, ELMO2, ELOVL3, EMC1, EMC10, EMC3, EML1, EML6, ENKUR, ENO1, ENPP4, ENPP6, ENY2, EPB41, EPB41L2, EPB41L3, EPC1, EPN2, EPPIN, EPRS1, EPS15L1, ERBB4, ERC1, ERH, ERLIN2, ERP29, ESD, ETF1, ETFB, EWSR1, EXD2, EXO1, EXOC1, EXOC3, EXOSC7, FABP3, FABP7, FAF1, FAF2, FAM120B, FAM135A, FAM221A, FAM227B, FAM32A, FANK1, FARS2, FAT1, FAU, FAXDC2, FBF1, FBN2, FERMT2, FGFR1OP2, FGFR2, FGFR4, FHIP1A, FKBP15, FKBP1B, FKBP2, FKBP4, FKBP8, FLACC1, FLOT1, FLOT2, FMNL2, FNDC3A, FRYL, FSCN1, FTCD, FTH1, FTSJ3, FXR2, FYN, FZD4, GABARAP, GABRB3, GANAB, GAPDH, GAR1, GART, GATM, GCC1, GCC2, GCLM, GCN1, GDI1, GFM1, GFPT2, GGT1, GHITM, GK, GLG1, GLIPR1, GLIPR1L1, GLIPR2, GLRA2, GLRA3, GLUD1, GLUL, GNA13, GNAL, GNAO1, GNAQ, GNAS, GNB4, GNG12, GNG7, GOT1, GOT2, GPATCH1, GPATCH4, GPC4, GPC6, GPCPD1, GPD1, GPI, GPR107, GPX4, GRAMD1A, GRIA1, GRIK2, GRIK3, GRIN1, GRIN3A, GRK6, GRPEL1, GSTM4, GTF2A2, GTF2B, GTF3C5, GTPBP1, GTPBP4, GYG2, H2AC1, H2AC20, H3-3A, H4C1, HADHA, HCN1, HDAC2, HDLBP, HEATR5B, HECTD1, HELZ, HELZ2, HERC2, HERPUD1, HEXB, HIP1, HK2, HM13, HMCN1, HMG20A, HMGB1, HMGB2, HNRNPA2B1, HNRNPD, HNRNPDL, HNRNPF, HNRNPL, HNRNPUL1, HPCAL1, HPGDS, HSBP1, HSD17B10, HSF1, HSP90AA1, HSP90B1, HSPA4L, HSPA5, HSPA8, HSPA9, HSPD1, HSPE1, HSPG2, HTR1A, HTT, HUWE1, HYDIN, HYPK, IDH2, IFT140, IFT172, IFT57, IFT74, IFT81, IGFALS, IKBKE, ILK, ILKAP, IMPDH1, INO80, INPP5A, INPP5F, INSR, INTS6L, IPO5, IPO7, IQUB, ISCU, ISL2, ITGA5, ITGB1, ITSN1, IVNS1ABP, IWS1, JADE1, KARS1, KAT5, KCNAB2, KCNH3, KCNH7, KCNMA1, KCNN2, KCNN3, KDELR2, KDM1A, KDM1B, KDM2B, KDM3A, KDM5D, KDM6A, KHDRBS2, KHNYN, KHSRP, KIAA0513, KIF15, KIF17, KIF19, KIF1A, KIF1B, KIF26A, KIF27, KIF3A, KIF3B, KIF5B, KLC2, KLKB1, KMT2C, KMT5A, KPNA4, KRR1, KRTCAP2, L2HGDH, LAMA1, LARP1, LARP1B, LARS1, LASP1, LBR, LCMT2, LEMD3, LENG8, LETM1, LIMS1, LIN37, LIN54, LIN7B, LIN9, LMF2, LMNA, LONP1, LOXHD1, LRBA, LRIG2, LRP4, LRRC45, LRRC47, LRRC59, LRRC71, LRRCC1, LRRFIP2, LRWD1, LSM1, LSM14A, LTA4H, LTN1, LUC7L, LUC7L3, LYPLA1, LZIC, LZTFL1, MACF1, MACO1, MADD, MAEA, MAGOHB, MAN2A1, MAN2C1, MANF, MAP3K11, MAP3K12, MAP3K2, MAP3K3, MAP3K4, MAP3K5, MAP3K7, MAP4K5, MAPK10, MAPK11, MAPKBP1, MAPRE1, MARCHF5, MARK2, MARK3, MAT2A, MBD3, MBLAC1, MCM5, MCM6, MDH1, MDH2, MDN1, ME1, MEIS2, METAP2, METTL14, METTL25, MFAP1, MFN1, MFN2, MGST3, MIB1, MICOS10, MIEN1, MIF, MIIP, MIMS1, MLX, MNAT1, MNS1, MORC2, MORF4L1, MORN3, MORN5, MOV10L1, MPDZ, MPP2, MPPED1, MRAS, MRC1, MRC2, MROH1, MRPL12, MRPS16, MRPS25, MRPS35, MRPS5, MRPS9, MSH4, MSI1, MSI2, MSN, MT-CO1, MT-CO2, MT-ND2, MT-ND4, MT-ND5, MTA3, MTHFD1, MTRFR, MTSS2, MVP, MXI1, MYCBP, MYCBP2, MYEF2, MYG1, MYH11, MYL1, MYL12B, MYL6B, MYL9, MYO15A, MYO1E, MYO6, MYO7A, MYOF, NAA15, NAA20, NAA40, NACA, NALCN, NAP1L1, NAPEPLD, NARS1, NAV2, NBEAL1, NCAPD2, NCAPH, NCLN, NCOA5, NCOR1, NCSTN, NDRG1, NDUFA12, NDUFA13, NDUFA8, NDUFA9, NDUFAF3, NDUFB5, NDUFB8, NDUFB9, NDUFS1, NDUFS4, NDUFS5, NDUFV1, NEDD8, NEK1, NEK7, NEK8, NEK9, NEMF, NEO1, NF1, NFAT5, NFIX, NFX1, NIPBL, NIPSNAP1, NISCH, NKX2-4, NME1, NME2, NME8, NNT, NOMO2, NOP10, NOP56, NOSTRIN, NOTCH2, NPEPPS, NPHP1, NPR1, NRXN1, NSA2, NSD1, NSF, NTMT1, NUB1, NUBP2, NUCB1, NUCLEOLIN, NUDC, NUDCD1, NUDCD3, NUDT18, NUDT9, NUP205, NUP210, NUP50, NVL, ODAD3, ODAD4, ODC1, OGDHL, OGT, OLA1, OMA1, ONECUT1, OPLAH, OSBP2, OSBPL2, OSBPL9, OTOF, OXA1L, OXCT1, P2RX4, P4HB, PA2G4, PABPC4, PACRG, PAFAH1B1, PAK1, PAK3, PAN3, PAPSS2, PARP2, PARP3, PARVB, PBRM1, PBX3, PCCA, PCCB, PCDH1, PCDH11X, PCDH11Y, PCDH9, PCDHB10, PCK1, PCK2, PCSK1, PCSK2, PDCD11, PDCD4, PDE2A, PDIA3, PDIA5, PDS5B, PDXDC1, PELI2, PELO, PFDN2, PFDN4, PFDN6, PGBD3, PGD, PGK1, PGLYRP2, PGM1, PGRMC2, PHACTR4, PHB1, PHF7, PHKB, PHTF2, PI16, PI4KA, PIBF1, PICK1, PIGP, PIGT, PIK3C3, PIM1, PITPNA, PIWIL1, PKD1L2, PKD2, PKD2L1, PKM, PKN2, PLAC8L1, PLCB4, PLCE1, PLEKHM3, PLK1, PNKP, PNN, PNPLA7, POGK, POLA1, POLG, POLH, POLR2A, POLR2B, POLR2K, POLRMT, POR, PPEF1, PPFIA2, PPFIBP1, PPIB, PPIG, PPM1A, PPP1CA, PPP1R12B, PPP2CA, PPP2R1A, PPP2R2A, PPP3R1, PPP4R3A, PRDX2, PRDX3, PRDX5, PRELID3B, PRKACA, PRKAR1B, PRKAR2A, PRKCA, PRKCI, PRKCSH, PRKDC, PRMT1, PRMT8, PROX1, PRP4K, PRPF19, PRPF38A, PRPF38B, PRPF6, PRPF8, PRSS12, PRXL2B, PSD3, PSENEN, PSMA4, PSMB1, PSMB4, PSMB7, PSMC4, PSMC5, PSMD1, PSMD10, PSMD12, PSMD13, PSMD14, PSMD3, PSMD4, PTBP1, PTK7, PTPN23, PTPN4, PTPRN2, PTPRS, PTRH2, PURA, PYGM, QDPR, QPRT, RAB11A, RAB11FIP3, RAB1A, RAB28, RAB2A, RAB39B, RAB3C, RAB7A, RAB8A, RABGAP1L, RAC1, RAC2, RACK1, RAD23A, RAD50, RAD54L2, RAF1, RALA, RALGAPA1, RAN, RANBP10, RAP1B, RARS1, RASGRF1, RASSF8, RBBP5, RBBP6, RBBP7, RBCK1, RBM10, RBM18, RBM22, RBM25, RBM39, RBM4, RBM8A, RBPJ, RBPMS, RBSN, RBX1, RCC1, RCN1, RCN2, RECQL, RECQL5, RERE, REV1, RGS5, RHOA, RIBC2, RIC1, RIGI, RIIAD1, RILPL1, RIMS2, RIPOR2, RMDN1, RMND1, RNASEH1, RNF123, RNF217, RNF31, RNF40, RPGRIP1L, RPL11, RPL12, RPL13, RPL13A, RPL17, RPL18, RPL18A, RPL19, RPL21, RPL22, RPL23, RPL23A, RPL24, RPL26, RPL27, RPL27A, RPL28, RPL29, RPL3, RPL30, RPL31, RPL32, RPL35A, RPL36, RPL36A, RPL37A, RPL38, RPL39, RPL5, RPL6, RPL7, RPL7A, RPL8, RPL9, RPLP0, RPLP1, RPLP2, RPN1, RPN2, RPS10, RPS11, RPS12, RPS13, RPS14, RPS15, RPS15A, RPS16, RPS17, RPS19, RPS2, RPS20, RPS21, RPS23, RPS25, RPS28, RPS3, RPS3A, RPS4Y1, RPS5, RPS6KB1, RPS6KB2, RPS7, RPS8, RPS9, RPSA, RRM1, RRS1, RSBN1L, RSPH1, RSPH14, RSPH3, RSPH4A, RSPH6A, RSPH9, RSRC2, RTF1, RTN1, RUNDC1, RUSF1, RUVBL1, RUVBL2, RYK, RYR2, SAMHD1, SAP18, SAR1A, SARAF, SARNP, SART1, SART3, SAXO2, SBF2, SCAP, SCAPER, SCGN, SCLT1, SCNN1B, SCO1, SDAD1, SDCBP, SDHA, SDHB, SDHC, SDHD, SDSL, SEC11C, SEC13, SEC24C, SEC31A, SEC61B, SEC61G, SEL1L, SEL1L3, SELENOF, SELENOT, SELENOW, SEPHS1, SEPTIN11, SEPTIN4, SEPTIN7, SERP2, SET, SETD2, SETMAR, SF1, SF3A1, SF3A2, SF3A3, SF3B1, SF3B2, SF3B3, SF3B5, SF3B6, SFSWAP, SGSM1, SGTB, SHANK3, SIDT1, SIN3A, SKI, SKP1, SLC12A5, SLC12A9, SLC15A2, SLC25A12, SLC25A30, SLC2A3, SLC30A2, SLC30A9, SLC35E1, SLC38A11, SLC39A7, SLC40A1, SLC46A3, SLC4A10, SLC60A1, SLC6A5, SLC9B2, SLMAP, SLU7, SMAD3, SMARCA1, SMARCA4, SMARCA5, SMARCAD1, SMARCB1, SMARCC2, SMARCD1, SMC1A, SMC3, SMC4, SMG6, SMYD1, SMYD5, SNAP25, SND1, SNRNP200, SNRNP70, SNRPB, SNRPC, SNRPD2, SNRPD3, SNRPF, SNTB1, SNW1, SNX2, SNX25, SNX27, SNX32, SOAT1, SOD2, SORT1, SOX2, SPAG1, SPAG17, SPAST, SPCS1, SPCS2, SPCS3, SPEF2, SPEN, SPG7, SPON1, SPTAN1, SPTBN1, SPTLC1, SRCAP, SRGAP1, SRGAP3, SRP68, SRP72, SRPK3, SRPRA, SRPRB, SRRT, SRSF1, SRSF10, SRSF4, SRSF6, SSR1, SSR2, SSR3, SSRP1, ST13, STIM1, STIP1, STK10, STK25, STK3, STK36, STK38L, STK4, STOM, STOML3, STRIP1, STRN, STT3A, STUM, STXBP1, STXBP2, STXBP5, SUCLA2, SUGP1, SUGT1, SUPT16H, SUPT5H, SUPT6H, SUZ12, SYAP1, SYK, SYMPK, SYN2, SYNGR2, SYP, SYT1, SYT11, SYT14, SYT15, SYT9, TAF1, TAGLN3, TAOK1, TAOK2, TARDBP, TBC1D13, TBC1D30, TBC1D31, TBCA, TCHP, TCP1, TDRKH, TECR, TEKT1, TEKT2, TEKT3, TEKT4, TENM2, TENT4A, TENT5D, TEP1, TEX2, TEX9, TH, THOC1, THOC2, TIA1, TIGD1, TIGD6, TIMCC, TKT, TLE3, TLN1, TM2D1, TM9SF4, TMBIM1, TMED10, TMED4, TMED7, TMEM107, TMEM129, TMEM14C, TMEM184C, TMEM222, TMEM258, TMEM50B, TMPRSS2, TMPRSS9, TNIK, TOB2, TOGARAM1, TOMM20, TOMM40, TOMM70, TOP1, TOP2A, TP63, TPD52L2, TPGS1, TPI1, TPM1, TPM3, TPR, TPRG1, TPT1, TRA2A, TRA2B, TRAF2, TRAF3, TRAF4, TRAF5, TRAF6, TRAM1, TRAP1, TRAPPC11, TRHDE, TRIO, TRIP11, TRIP12, TRMT1L, TRPA1, TRPC6, TRPM2, TRPM3, TRPM7, TRPT1, TSFM, TSGA10, TSPAN11, TSPAN17, TSPAN9, TSPOAP1, TSTD1, TTC38, TTC6, TTN, TUB, TUBA1A, TUBA1C, TUBB4B, TUBD1, TUFM, TUSC3, TXLNA, TXN, TXNDC9, TXNRD1, TXNRD2, U2AF1, U2AF2, U2SURP, UBA1, UBA52, UBAC1, UBB, UBE2B, UBE2D2, UBE2G1, UBE2G2, UBE2I, UBE2L3, UBE2M, UBE2N, UBE2V1, UBE2Z, UBL5, UBQLN1, UBR3, UBR4, UBR5, UBXN4, UCHL3, UCHL5, UFC1, UNC13B, UNC50, UNC5B, UNC80, UNG, UPF3B, UQCC1, UQCRC1, UQCRFS1, UQCRQ, USP14, USP2, USP5, USP6NL, USP7, UTP14A, VAPA, VBP1, VCP, VDAC1, VDAC2, VMP1, VPS13C, VPS28, VPS29, VPS35, VPS45, VPS4A, VWA3A, VWA3B, VWA5A, WAPL, WASL, WDFY3, WDR35, WDR46, WDR49, WDR70, WDR81, WDR83OS, WDR86, WNK1, WWOX, XBP1, XIRP2, XPA, XRCC5, XRN1, XRN2, YBX2, YBX3, YIF1B, YIPF3, YME1L1, YPEL5, YTHDC1, YTHDF2, YWHAE, YWHAZ, ZBED1, ZBED8, ZC2HC1A, ZC3H12C, ZDHHC2, ZDHHC3, ZFAND5, ZFR, ZGPAT, ZMIZ2, ZMPSTE24, ZMYM2, ZMYND11, ZNF207, ZNF226, ZNF333, ZNF346, ZNF878, ZNFX1, ZNRD2, ZRANB1, ZRANB2, ZRSR2, ZYG11B
